Paper: PMC12774775 (part 6 of 6)
Gene lists read by software from the paper's tables and supplementary files (Rummagene). Names were converted to human gene symbols, whatever the organism studied; row order is not kept.

Column: mmc6.xlsx-9_GeneLists-RARγ_Represses_Transcription_in_Absence_of_Added_Ligand
Genes (96): ACBD5, ACTL6A, ADCY7, ALDH6A1, ANKRD13C, ANXA7, ARF4, ARHGAP29, ATG4C, CACYBP, CCDC77, CCDC85B, CCND1, CDC123, CERS5, CYB5B, DEDD2, DENND2C, DIPK2A, DLX1, DNAJC27, DUSP5, DUSP6, DZIP3, EGR2, EGR3, ERN1, ETV1, EXT1, FBXO36, FMNL2, FOSL1, GGA1, GLI1, HERPUD1, IFT57, IGFL2, ITGB1, ITM2B, KDM3A, KDM6B, KMT5A, LIMA1, MFN1, MTX2, NEMP2, NR4A1, OSBPL3, PARL, PCK2, PDE2A, PKIB, PLAU, PLAUR, POU2F2, PPP1R16A, PSME3IP1, PTER, PTGER4, RAB18, RAB6A, RAC1, RAD1, RICTOR, RIMOC1, RNF19A, RRM2B, SEC14L1, SEPTIN10, SERTAD2, SETD6, SH2B3, SIAH2, SIRT2, SLC35C1, SLC39A4, SPATA2L, STAT2, STOX1, STPG1, SUCO, TARS1, TCEANC, TGFA, THAP11, TIPARP, TMC8, TMEM143, TRIB1, TRIP13, VPS37B, VPS37C, ZBTB35, ZDHHC1, ZFPL1, ZNF839

Column: mmc6.xlsx-10_GeneTargets-Gene
Genes (78): AGFG2, ALOX5AP, AMIGO2, ANXA11, ARID3B, ARL14EPL, ATP9A, CCNA1, CEL, CNR1, CYSRT1, DAB2IP, DHRS3, EDAR, EFS, EGR1, ELF3, EPS8, F2RL1, FGD3, GABARAPL1, GATA6, GFI1, HRK, IGFBP6, IL24, IL6R, INAVA, INPP1, IRF1, ISLR2, JAG1, KANSL3, KPNA7, KRT7, KRT80, LCN2, LDLR, LETM2, LGALS8, LOXL4, MCC, MECOM, MICAL2, MYADM, NDRG1, NR6A1, NT5C2, NTRK2, P2RY6, PHLDA2, PLEK2, PNKD, PPARG, PTHLH, RARA, SAMD9, SCNN1A, SERPINB13, SH3PXD2A, SKIL, SLC22A5, SLC25A28, SLC38A2, SLC48A1, SLC6A2, SMAD3, SMAD6, STK17B, STRA6, TG, THBD, TLCD4, TNFAIP2, TRIM2, TTC6, USP31, VWA8

Column: mmc7.pdf-15-Time
Genes (5): RARA, RARB, RARG, RXRA, RXRB

Column: mmc7.pdf-18-Gene_Symbol
Genes (25): DLL1, IRX1, ITGA6, ITGB1, ITGB3, JAG1, JAG2, KRT14, KRT4, KRT6A, KRT7, KRT80, MAGEA3, MAGEC2, MUC4, NOTCH1, NOTCH3, RARA, RARB, RARG, RXRA, SHH, SMAD3, SMAD6, SPRR1B

Column: mmc7.pdf-19-ITGB6
Genes (45): AMIGO2, CCNA1, CEL, CNR1, CYP26A1, CYP26B1, CYSRT1, DAB2IP, DHRS3, DUSP6, DUSP9, EGR1, EGR2, FOS, FOXF1, FOXF2, GPR37L1, HOXA1, HOXA3, IRF1, ITGA1, JUNB, KRT5, KRT78, KRT86, LAMB3, NAV2, NDRG1, NR2F1, NRL, PLAU, POU2F2, PPARG, PTGES, RBP1, RICTOR, SLC2A6, SLCO3A1, SMAD4, STK17B, SUSD1, TAPBP, THBS1, TP63, WNT10A

Column: mmc7.pdf-19-ITGβ6
Genes (32): AMIGO2, CCNA1, CEL, CNR1, CYP26A1, CYP26B1, CYSRT1, DAB2IP, DHRS3, DUSP6, DUSP9, GPR37L1, HOXA1, HOXA3, IRF1, KRT5, KRT78, KRT86, LAMB3, NAV2, NDRG1, NR2F1, NRL, POU2F2, PTGES, RBP1, RICTOR, SLC2A6, SLCO3A1, SMAD4, STK17B, SUSD1

Column: mmc7.pdf-20-JUN
Genes (16): COL4A2, COL7A1, CTNND1, ELF3, FOXA1, ITGA3, MMP13, MMP14, MMP7, NANOG, POU5F1, SERPINE1, SNAI2, SOX2, STAT1, ZEB1

Column: mmc7.pdf-20-c-Jun
Genes (11): COL4A2, COL7A1, ELF3, MMP13, MMP14, MMP7, NANOG, SERPINE1, SOX2, STAT1, ZEB1
